Source: Rummagene, which extracts columns of genes from supplementary tables. Genes are given as human symbols even where the study used another organism, and not in the table's order.

Genes (104): TLR4 EGFR IREB2 MAP1LC3A ACVR1B WIPI2 NOX4 ACO1 CARS1 G6PD NOX3 PANX1 RPL8 PRKAA1 ATG13 ALOX12B BAP1 CDO1 DPP4 FBXW7 ACSF2 FLT3 YY1AP1 SIRT1 HILPDA SAT1 PIK3CA MIOX SCP2 GLS2 ATP5MC3 MYB SLC38A1 ELAVL1 ALOX15B VDAC2 TGFBR1 NOX5 DNAJB6 LPCAT3 PGD ATF3 WIPI1 ATG5 MAPK8 HMOX1 ALOX15 BACH1 IDH1 ACSL4 CYBB LPIN1 ABCC1 NCOA4 ALOXE3 HRAS ALOX12 TNFAIP3 TP53 MAPK9 EMC2 HMGB1 ALOX5 CDKN2A TFRC MTDH PHKG2 CHAC1 ULK1 EGLN2 DUOX1 GABARAPL2 ZEB1 HIF1A SLC1A5 NRAS TFR2 SOCS1 ATG4D BID MAPK3 ANO6 SNX4 TF DUOX2 ATM IFNG MAPK1 ATG16L1 KEAP1 MAPK14 KRAS CS ATG7 GOT1 ULK2 GABARAPL1 NOX1 BECN1 ATG3 PRKAA2 LONP1 EPAS1 PEBP1
Column: 12935_2022_2674_MOESM1_ESM.xlsx-driver-Symbol
Caption: The lncRNAs and protein-coding genes were classified by the Ensembl human genome browser GRCh38. p**1**  Additional file 1: Table S1. Ferroptosis-related genes

Genes (105): WIPI2 CS HMGB1 ATG7 MAPK8 RPL8 TGFBR1 PIK3CA MTDH DUOX1 SIRT1 YY1AP1 DPP4 NOX4 ANO6 ATF3 PEBP1 GOT1 ALOX5 MAPK9 ACSL4 SCP2 WIPI1 BACH1 ULK1 MAPK1 IREB2 ACSF2 MAPK14 MAPK3 HRAS HMOX1 CYBB CHAC1 EMC2 ATG16L1 TLR4 ALOX12B IDH1 BECN1 BAP1 ALOX15 TNFAIP3 PHKG2 PRKAA2 TP53 CDKN2A ZEB1 TAFAZZIN ALOX12 ULK2 SNX4 GABARAPL2 ALOXE3 EGFR MYB FBXW7 NCOA4 EPAS1 IFNG LONP1 NRAS GABARAPL1 ATM ATG4D NOX1 G6PD LPIN1 ATG13 LPCAT3 HIF1A ATG5 VDAC2 CARS1 GLS2 ELAVL1 MAP1LC3A TFRC ATG3 DUOX2 PANX1 CDO1 SOCS1 ACO1 NOX5 SLC1A5 BID TFR2 FLT3 HILPDA ABCC1 NOX3 PRKAA1 DNAJB6 SAT1 PGD ACVR1B SLC38A1 KRAS KEAP1 TF ALOX15B MIOX EGLN2 ATP5MC3
Column: 12935_2022_2674_MOESM1_ESM.xlsx-driver-HGNC_ID
Caption: The lncRNAs and protein-coding genes were classified by the Ensembl human genome browser GRCh38. p**1**  Additional file 1: Table S1. Ferroptosis-related genes

Genes (61): CISD2 JUN TP53 MT1G SRC LAMP2 CHMP6 SCD AKR1C3 CHMP5 HELLS NF2 CISD1 ACSL3 SESN2 AIFM2 TMBIM4 MTOR ISCU CAV1 ATF4 HIF1A FH FADS2 AKR1C1 SQSTM1 HMOX1 GPX4 NFS1 RB1 STAT3 CA9 SLC40A1 HSPB1 GCH1 PRDX6 ZFP36 CD44 HSPA5 FTMT FANCD2 CBS ENPP2 CDKN1A GCLC PROM2 HSF1 VDAC2 NFE2L2 SLC3A2 TP63 PML NQO1 AKR1C2 BRD4 PLIN2 BMAL1 SLC7A11 FTH1 MUC1 OTUB1
Column: 12935_2022_2674_MOESM1_ESM.xlsx-suppressor-Symbol; 12935_2022_2674_MOESM1_ESM.xlsx-suppressor-HGNC_ID
Caption: The lncRNAs and protein-coding genes were classified by the Ensembl human genome browser GRCh38. p**1**  Additional file 1: Table S1. Ferroptosis-related genes

Genes (104): TFAP2C GABPB1 HMGB1 PRDX1 GPX2 ACSF2 UBC ATF3 IREB2 FTL CHAC1 STEAP3 GPX4 FTH1 GPT2 HMOX1 PTGS2 ATP5MC3 SLC3A2 JDP2 SLC2A3 GDF15 HSD17B11 SLC2A12 HBA1 AGPAT3 SLC2A14 RELA TUBE1 CAPG TXNIP DRD4 NNMT DDIT4 ALOX15 MAFG PSAT1 CEBPG SLC7A11 ZFP69B SESN2 AURKA IL33 EIF2AK4 LURAP1L TFRC SLC40A1 MAPK14 ATF4 SLC2A8 SP1 TXNRD1 PCK2 RPL8 CBS XBP1 TSC22D3 RGS4 PLIN4 TF EIF2S1 SLC2A1 SLC1A4 HAVCR1 SLC2A6 HNF4A MAP3K5 SETD1B SRXN1 CXCL2 YWHAE DUSP1 NCF2 BNIP3 ELAVL1 SELENOS ATP6V1G2 HIC1 ALOX5 ANGPTL7 HERPUD1 ZNF419 SLC7A5 ASNS STMN1 NGB KLHL24 ALOX12 RRM2 ARRDC3 RIPK1 MT3 HSPB1 DDIT3 VEGFA ALB OXSR1 VLDLR DRD5 NOS2 IL6 HAMP NFE2L2 TRIB3
Column: 12935_2022_2674_MOESM1_ESM.xlsx-marker-Symbol
Caption: The lncRNAs and protein-coding genes were classified by the Ensembl human genome browser GRCh38. p**1**  Additional file 1: Table S1. Ferroptosis-related genes

Genes (103): MAFG SLC3A2 RGS4 NGB AURKA EIF2S1 KLHL24 BNIP3 SESN2 SLC2A6 ANGPTL7 HERPUD1 SLC2A8 HSD17B11 ZNF419 SELENOS CEBPG MAP3K5 NNMT XBP1 SETD1B DDIT3 CXCL2 ALOX15 GDF15 SLC40A1 HSPB1 SLC2A14 TRIB3 EIF2AK4 PCK2 ACSF2 ATF3 TFRC CHAC1 IL33 IREB2 ASNS ZFP69B TF ARRDC3 FTL SLC7A11 ELAVL1 SP1 GPX4 ALOX12 SLC2A1 TXNIP RRM2 RELA SLC2A3 ALB AGPAT3 IL6 DRD5 VEGFA CBS NCF2 FTH1 HIC1 RPL8 HNF4A JDP2 STMN1 TXNRD1 RIPK1 YWHAE SLC1A4 STEAP3 UBC MT3 CAPG VLDLR DDIT4 PLIN4 TFAP2C ALOX5 HAMP HMGB1 DUSP1 PRDX1 DRD4 TSC22D3 HMOX1 GPX2 ATF4 SRXN1 MAPK14 TUBE1 HBA1 SLC2A12 ATP5MC3 GABPB1 SLC7A5 GPT2 ATP6V1G2 PSAT1 OXSR1 LURAP1L NOS2 NFE2L2 PTGS2
Column: 12935_2022_2674_MOESM1_ESM.xlsx-marker-HGNC_ID
Caption: The lncRNAs and protein-coding genes were classified by the Ensembl human genome browser GRCh38. p**1**  Additional file 1: Table S1. Ferroptosis-related genes

Paper: PMC9520852
